Paper: PMC12482766
Gene lists read by software from the paper's tables and supplementary files (Rummagene). Names were converted to human gene symbols, whatever the organism studied; row order is not kept.

Column: 12906_2025_5072_MOESM3_ESM.xls-Disease_Targets-Disease_Targets
Genes (630): ABCB1, ABCD1, ACE, ACE2, ACKR2, ACP5, ACVR2A, ADA, ADA2, ADAM17, ADAR, ADIPOQ, ADRB2, AGER, AGT, AHR, AICDA, AIF1, AIF1L, AIM2, AIRE, AKT1, ALB, ALK, ALOX5, ALPI, AMACR, ANGPT2, ANKZF1, ANXA1, APC, APOA1, APOB, APOE, APP, AR, ARPC1B, ASAH1, ATG16L1, B2M, BACH2, BCL2, BDNF, BGLAP, BMP6, BRAF, BTK, BTNL2, C3, C4A, C4B, C5AR1, CALCA, CAMP, CAPN5, CARD14, CARD8, CARD9, CARMIL2, CARS1, CASP1, CASP3, CASP8, CAT, CBS, CCL1, CCL11, CCL13, CCL15, CCL17, CCL18, CCL19, CCL2, CCL20, CCL21, CCL22, CCL23, CCL26, CCL3, CCL4, CCL4L1, CCL4L2, CCL5, CCL7, CCL8, CCND1, CCR1, CCR2, CCR3, CCR5, CCR6, CCR7, CCR8, CD14, CD163, CD19, CD274, CD28, CD36, CD3G, CD4, CD40, CD40LG, CD44, CD55, CD59, CD79A, CD80, CD81, CD84, CD86, CDH1, CDKN2A, CDSN, CEBPB, CELA1, CFTR, CHD7, CHI3L1, CHRM1, CHUK, CIITA, CLEC7A, COL1A1, COL3A1, COL7A1, COX5A, CP, CPOX, CR2, CREB1, CRH, CRP, CSF1, CSF1R, CSF2, CSF3, CTLA4, CTNNB1, CTSB, CTSG, CX3CL1, CX3CR1, CXCL1, CXCL10, CXCL12, CXCL2, CXCL3, CXCL5, CXCL8, CXCL9, CXCR1, CXCR2, CXCR3, CXCR4, CYBA, CYBB, CYBC1, CYP2C9, CYP3A4, CYSLTR1, CYSLTR2, DCLRE1C, DEF6, DEFB4A, DGAT1, DHFR, DHODH, DKC1, DOCK8, DPEP1, DRD2, DUOX2, DUSP1, ECM1, EDN1, EGF, EGFR, EGR1, ELANE, ELF4, ELN, EPCAM, EPO, EPX, ERAP1, ERBB2, ESR1, F13A1, F2, F2R, F2RL1, F3, F5, FAP, FAS, FASLG, FCGR2A, FCGR2B, FCGR3A, FCGR3B, FCGRT, FCHO1, FERMT1, FFAR4, FGF2, FLG, FLG2, FMNL2, FN1, FOS, FOXP3, FPR2, FUT2, G6PC1, G6PC3, G6PD, GATA3, GDF15, GGT1, GHRL, GLP2R, GNAS, GPR35, GPT, GSDMD, GUCY2C, GUSB, GZMB, HAMP, HAVCR2, HCK, HFE, HGF, HIF1A, HLA-A, HLA-B, HLA-C, HLA-DPB1, HLA-DQA1, HLA-DQB1, HLA-DRB1, HLA-G, HMGB1, HMGCR, HMOX1, HP, HPGD, HPS1, HPS3, HPS4, HPS6, HSD11B1, HSPA1L, HSPA4, HSPD1, HTR4, IAH1, ICAM1, ICOS, IDO1, IFI44, IFI44L, IFIH1, IFNA1, IFNA21, IFNA4, IFNA6, IFNAR2, IFNAR2-IL10RB, IFNB1, IFNG, IFNGR1, IGF1, IKBKB, IKBKG, IKZF1, IL10, IL10RA, IL10RB, IL11, IL12A, IL12B, IL12RB1, IL12RB2, IL13, IL15, IL16, IL17A, IL17F, IL17RA, IL18, IL18R1, IL18RAP, IL19, IL1A, IL1B, IL1R1, IL1RAPL2, IL1RN, IL2, IL20, IL21, IL21R, IL22, IL22RA2, IL23A, IL23R, IL26, IL27, IL2RA, IL2RB, IL2RG, IL3, IL33, IL33R, IL36RN, IL37, IL4, IL4R, IL5, IL6, IL6R, IL6ST, IL7, IL7R, IL9, INAVA, INS, IRAK1, IRAK3, IRAK4, IRF3, IRF5, IRGM, ISG15, ITCH, ITGA2, ITGA4, ITGAL, ITGAM, ITGB2, ITK, ITPA, JAK1, JAK2, JUN, KCNA3, KEAP1, KIT, KITLG, KNG1, LACC1, LBP, LCK, LCN2, LCT, LEP, LGALS3, LIF, LIG4, LMNA, LOX, LPIN2, LRBA, LTA, LTB4R, LTB4R2, LTF, LTV1, LY9, LYN, LYST, MADCAM1, MALT1, MAP2K1, MAP3K7, MAPK1, MAPK12, MAPK14, MAPK3, MAPK8, MAPKAPK2, MBL2, MEFV, MIF, MLH1, MMP1, MMP13, MMP2, MMP3, MMP9, MPO, MST1, MSTN, MTHFR, MTOR, MUC1, MVK, MYC, MYD88, MYO5A, MYO5B, NAGLU, NAMPT, NCF2, NCF4, NEUROG3, NFAT5, NFE2L2, NFKB1, NFKB2, NFKBIA, NGF, NKX2-3, NLRC4, NLRP1, NLRP12, NLRP2, NLRP3, NLRP6, NOD1, NOD2, NOP10, NOS2, NOS3, NOX1, NR1H2, NR1H3, NR1H4, NR3C1, NTSR1, OPRK1, OSM, OTULIN, P2RX7, PARP1, PAX1, PCSK1, PDCD1, PDE2A, PDE4A, PDGFRA, PECAM1, PF4, PI4KA, PIK3CA, PIK3CD, PIK3CG, PIK3R1, PLA2G2A, PLA2G4A, PLA2G6, PLA2G7, PLCG2, PLVAP, PMP22, POLA1, POMC, PPARA, PPARD, PPARG, PRF1, PRKACA, PRKCQ, PRTN3, PSENEN, PSMB8, PSORS1C1, PSTPIP1, PTAFR, PTEN, PTGDR2, PTGER2, PTGER4, PTGES, PTGS1, PTGS2, PTPN2, PTPN22, PTPRC, PTX3, PYCARD, RAB27A, RAC1, RAC2, RAG1, RAG2, RANBP2, RARRES2, RELA, RET, RETN, RFX5, RFXANK, RFXAP, RIGI, RIPK1, RIPK2, RNASE3, RNASEH2A, RNASEH2B, RNASEH2C, RORA, RTEL1, S100A12, S100A8, S100A9, S100B, SAA1, SAMHD1, SCGB1A1, SELE, SELL, SELP, SERPINA1, SERPINC1, SERPINE1, SH2D1A, SI, SIRT1, SKIC2, SKIC3, SLC10A2, SLC11A1, SLC22A4, SLC22A5, SLC26A3, SLC29A3, SLC37A4, SLC39A4, SLC39A8, SLC5A1, SLC6A1, SLC6A11, SLC9A3, SLPI, SMAD2, SMAD3, SMAD4, SNAP25, SOCS1, SOCS3, SOD1, SPINK5, SPINT2, SPP1, SRC, STAT1, STAT3, STAT4, STAT5A, STAT5B, STAT6, STIM1, STING1, STX3, STXBP2, STXBP3, SYK, TAC1, TAP1, TAP2, TBX21, TBXAS1, TEK, TERT, TF, TFRC, TGFB1, TGFB2, TGFBR1, TGFBR2, TGM2, TGM5, THBD, THBS1, TIMP1, TINF2, TIRAP, TLR1, TLR2, TLR3, TLR4, TLR5, TLR6, TLR7, TLR8, TLR9, TNF, TNFAIP3, TNFAIP6, TNFRSF11B, TNFRSF13B, TNFRSF1A, TNFRSF1B, TNFSF11, TNFSF15, TNFSF4, TNIP1, TP53, TPM3, TPM4, TPMT, TRAF3, TRAF3IP2, TRAF6, TREM1, TREM2, TREX1, TRIM22, TRNT1, TRPV1, TSLP, TTC7A, TTR, UNC13D, UNC45A, UNG, VCAM1, VDR, VEGFA, VIP, VWF, WAS, WIPF1, XDH, XIAP, ZAP70, ZBTB24

Column: 12906_2025_5072_MOESM3_ESM.xls-Drug_Targets-GENE_symbol
Genes (152): ABCB1, ACHE, ADORA1, ADRA2A, ADRA2C, AGTR1, AKR1B1, AKR1B10, AKR1C1, AKR1C2, AKR1C3, AKR1C4, AKT1, ALDH2, ALOX5, APP, AURKA, AURKB, BACE1, BRAF, CA1, CA12, CA13, CA14, CA2, CA3, CA4, CA5A, CA5B, CA6, CA7, CA9, CAPN1, CASP1, CASP3, CASP6, CASP7, CASP8, CBR1, CCNA1, CCNA2, CCND1, CCNE1, CD22, CD38, CDK2, CDK4, CSNK2A1, CTSB, CTSC, CTSH, CTSK, CTSL, CTSS, CYP1A2, CYP2C19, CYP2C9, CYP3A4, DAO, DHFR, EDNRA, EGFR, ELANE, EPHB4, ERBB2, ESR1, ESR2, F3, FGR, FLT4, FYN, GART, GPR35, GSK3B, GSR, HCAR2, HSD11B1, HSD17B3, HSPA1A, IGF1R, IL2, INSR, KCNA3, KDM3A, KDM4C, KDR, LCK, LYN, MAOA, MAP3K14, MAP3K8, MAPK1, MET, MGLL, MIF, MMP1, MMP12, MMP13, MMP2, MMP9, NEU4, NFE2L2, NMUR2, NOX4, NPC1L1, NQO2, NUAK1, PDE1B, PDE4D, PDE5A, PDE9A, PDGFRB, PIK3CA, PIK3CB, PIM1, PLK1, PLK4, POLB, PRKCA, PRKCD, PTGDR2, PTGS1, PTK2, PTK2B, PTPN1, PYGL, RAF1, RPS6KA3, SELE, SELL, SELP, SLC37A4, SLC5A1, SLC5A2, SLC6A2, SNCA, SQLE, SRC, SRD5A1, STAT3, SYK, TEK, TLR4, TNF, TNNC1, TNNI3, TNNT2, TP53, TTR, TYMS, TYR, XDH

Column: 12906_2025_5072_MOESM3_ESM.xls-D-D_intersection_target-ABCB1
Genes (47): AKT1, ALOX5, APP, BRAF, CASP1, CASP3, CASP8, CCND1, CTSB, CYP2C9, CYP3A4, DHFR, EGFR, ELANE, ERBB2, ESR1, F3, GPR35, HSD11B1, IL2, KCNA3, LCK, LYN, MAPK1, MIF, MMP1, MMP13, MMP2, MMP9, NFE2L2, PIK3CA, PTGDR2, PTGS1, SELE, SELL, SELP, SLC37A4, SLC5A1, SRC, STAT3, SYK, TEK, TLR4, TNF, TP53, TTR, XDH

Column: 12906_2025_5072_MOESM3_ESM.xls-PPI-name; 12906_2025_5072_MOESM3_ESM.xls-PPI-shared_name
Genes (43): ABCB1, AKT1, ALOX5, APP, BRAF, CASP1, CASP3, CASP8, CCND1, CTSB, CYP2C9, CYP3A4, DHFR, EGFR, ELANE, ERBB2, ESR1, F3, HSD11B1, IL2, LCK, LYN, MAPK1, MIF, MMP1, MMP13, MMP2, MMP9, NFE2L2, PIK3CA, PTGS1, SELE, SELL, SELP, SLC5A1, SRC, STAT3, SYK, TLR4, TNF, TP53, TTR, XDH
